Gene lists read by software from the paper's tables and supplementary files (Rummagene). Names were converted to human gene symbols, whatever the organism studied; row order is not kept.

Genes (54): ITGB2 MPO CCR2 TNFRSF10A CD5 KLRC1 KLRG1 TNFRSF10C NT5E ITGAL IL3RA CD14 CD36 CD33 IL2RB SELL CD7 GYPA TNFRSF10B KLRB1 KLRD1 KLRK1 CD226 KIT FUT4 CD28 IL6R NCR3 KLRF1 NCAM1 TIGIT ITGB3 TFRC CD96 CD38 ANPEP CD34 CD44 CD27 PTPRC CXCR4 CD69 FAS CD19 ACKR3 MME LAMP1 CTLA4 IL7R ITGB1 ENTPD1 CXCR3 FCGR1A B3GAT1
Column: 41598_2025_7717_MOESM1_ESM.docx-1-Myeloid_differentiation_panel

Paper: PMC12222448
